Source: Rummagene, which extracts columns of genes from supplementary tables. Genes are given as human symbols even where the study used another organism, and not in the table's order.

Genes (13): TRIM71, SLC38A1, FIG4, CRISPLD2, KBTBD13, PARP16, CCR4, ARHGAP24, PPIL6, RAB11A, AK9, DENND4A, STEAP3
Column: BLOODA_ADV-2026-020894-mmc2.xlsx-S3_AFR_GWS_SNPs-nearestGene

Genes (18): ZBTB24, RASL12, ARHGAP24, DENND4A, MEGF11, KBTBD13, HEXB, MICAL1, PARP16, FIG4, RAB11A, STEAP3, PPIL6, SMPD2, MARCO, CCR4, AK9, FAM169A
Column: BLOODA_ADV-2026-020894-mmc2.xlsx-S5_AFR_mapped_genes-symbol

Genes (50): MYO7B, MEST, CIC, TOP2A, NSG2, DMRT1, NAV2, RARA, GSK3A, MEGF8, MED24, IWS1, THRA, ETS2, CEACAM1, STX8, GRIK5, ADAMTS6, POU2F2, ERF, SPOCK1, MBD5, CWC27, NTN1, ZNF526, CXCL17, PDZRN4, PDGFA, COPG2, TSGA13, PAWR, KEL, CNTN1, LRP1B, UBLCP1, IL12B, KANK1, SOFU1, CEACAM8, CRK, LIPE, DEDD2, JAZF1, PSG3, GPC5, GJD3, TRPV5, MYO1C, NRP2, PAFAH1B3
Column: BLOODA_ADV-2026-020894-mmc2.xlsx-S6_EUR_mapped_genes-symbol

Genes (5): PPIL6, RAB11A, CRISPLD2, PRSS55, ARHGAP24
Column: BLOODA_ADV-2026-020894-mmc2.xlsx-S7_standard_GWAS_regions-nearestGene

Genes (11): PARP16, CRISPLD2, PRSS55, FIG4, PPIL6, KBTBD13, DENND4A, ARHGAP24, RAB11A, AK9, MICAL1
Column: BLOODA_ADV-2026-020894-mmc2.xlsx-S8_standard_GWAS_GWS_SNPs-nearestGene

Genes (14): SMPD2, PARP16, MEGF11, DENND4A, RAB11A, PPIL6, KBTBD13, FIG4, ARHGAP24, AK9, ZBTB24, RASL12, MICAL1, PRSS55
Column: BLOODA_ADV-2026-020894-mmc2.xlsx-S9_standard_GWAS_mapped_genes-symbol

Genes (27): USP32, C12orf43, PRKG1, GOLGA7, ACOXL, GSDME, RNF216, SELENOV, NLE1, KDM4C, GJD3, AMOTL1, FLRT3, KEL, RBM25, CSDC2, PMM1, OR1M1, HNF1A, CA4, LHX5, KLHL7, TMEM147, MKKS, PSEN1, GPNMB, PYURF
Column: BLOODA_ADV-2026-020894-mmc2.xlsx-S10_EUR_MAGMA_signif_genes-GENE

Paper: PMC13731904
